Source: Rummagene, which extracts columns of genes from supplementary tables. Genes are given as human symbols even where the study used another organism, and not in the table's order.

Genes (1816): A4GALT, AADAC, AARSD1, AASDH, ABAT, ABCA1, ABCA8, ABCC9, ABHD3, ABI3BP, ABRACL, ABTB3, ACACB, ACADM, ACADVL, ACAT2, ACBD3, ACCS, ACER2, ACOT11, ACOX2, ACSL3, ACSM3, ACTA2, ACTN2, ADAM10, ADAM21, ADAM22, ADAM23, ADAMTS16, ADAMTS17, ADAMTS5, ADAMTS6, ADAP1, ADCY2, ADCYAP1, ADGRF4, ADGRG6, ADGRL3, ADRA1D, ADSS1, AFF2, AFF3, AFP, AGAP2, AGMAT, AGPAT2, AGT, AIF1L, AK9, AKAP3, AKAP5, AKR1C1, ALDH1A1, ALDH1A3, ALDH1L1, ALDH2, ALDH5A1, ALDOA, ALKBH7, ALPL, ALPP, AMDHD1, AMIGO1, AMOT, ANAPC11, ANAPC15, ANG, ANGPTL4, ANKRA2, ANKRD13B, ANKRD2, ANKRD24, ANKRD28, ANKRD29, ANKRD30B, ANKRD34A, ANKRD50, ANKRD6, ANLN, ANO7, ANTKMT, ANTXR2, ANXA1, ANXA3, AP1G2, APBB1, APOL3, APOL6, AREG, ARHGAP26, ARHGAP29, ARHGAP6, ARHGEF11, ARHGEF25, ARID3A, ARL17A, ARL9, ARMC9, ARMCX2, ARMH4, ARNT2, ARPC4, ARRDC3, ARSG, ARSL, ASAH2, ASAH2B, ASB16, ASIC3, ASPHD1, ASTN1, ATF3, ATF5, ATOH8, ATP10A, ATP11C, ATP2B1, ATP5ME, ATP5PO, ATP6V0C, ATP6V0E2, ATP8A1, AUTS2, AXIN2, B3GALT5, B3GNT5, B4GALNT4, BACH1, BATF3, BBC3, BBS5, BCAN, BCHE, BCL11A, BCL2L2-PABPN1, BCL3, BCL9, BEAN1, BEND4, BEST3, BEX4, BGN, BICDL1, BIRC3, BLOC1S1, BLTP3B, BMP4, BRCA1, BRD3OS, BRI3, BRINP1, BRSK1, BST2, BTAF1, BTBD10, BTBD19, BTG1, BTN3A1, BTN3A2, BUB1, C10orf90, C11orf16, C11orf91, C15orf61, C1QL1, C1QTNF1, C1orf198, C1orf216, C1orf226, C1orf56, C21orf58, C2orf72, C2orf78, C2orf92, C3, C3AR1, C4BPB, C7, C8orf48, C8orf82, C8orf88, C9orf72, CA8, CAB39L, CACHD1, CACNA2D3, CACNB2, CACNB4, CADM1, CAMK1G, CAMK2A, CAMK2N2, CAPG, CAPN5, CARD19, CARD9, CARNS1, CASP2, CBARP, CBR1, CBX6, CC2D2A, CCDC102B, CCDC106, CCDC110, CCDC146, CCDC180, CCDC181, CCDC3, CCDC39, CCDC40, CCDC61, CCDC77, CCDC88C, CCDC89, CCDC9B, CCNA1, CCNK, CD160, CD163L1, CD226, CD24, CD34, CD74, CDC42SE1, CDH1, CDH11, CDH5, CDH6, CDHR2, CDK1, CDK15, CDK17, CDK20, CDKL2, CDKL5, CDKN2D, CDKN3, CDO1, CDYL2, CEACAM1, CEBPB, CEBPD, CELF2, CELSR1, CELSR2, CEMIP, CEMIP2, CENATAC, CEND1, CEP152, CEP350, CEP70, CERCAM, CES3, CFAP184, CFAP251, CFAP53, CFAP54, CFAP92, CFH, CFI, CFLAR, CFTR, CGB8, CGN, CGREF1, CH25H, CHAF1B, CHCHD5, CHD1L, CHD5, CHI3L1, CHPF, CHRDL1, CHRM3, CHST1, CHST10, CHST2, CHSY3, CIAO2B, CIMAP1B, CIRBP, CIRSR, CISH, CKAP2, CKAP2L, CKB, CKMT2, CLDN1, CLDN14, CLDN2, CLDN4, CLEC3B, CLIP1, CLIP2, CLIP3, CLIP4, CLMB, CLN6, CLTRN, CMKLR1, CMTM1, CNN1, CNN2, CNTN5, COBL, COCH, COG6, COL17A1, COL18A1, COL27A1, COL4A5, COL4A6, COL6A6, COMMD3, CORO1A, CORO2B, COTL1, CPA3, CPA6, CPVL, CPXCR1, CRACR2B, CRAT, CRB1, CREB3L3, CREBRF, CRIP2, CRISPLD2, CRLF2, CRLS1, CRYAB, CRYBG1, CRYM, CSAG1, CSAG3, CSF1R, CSF2RB, CSKMT, CSNK2A3, CSPG5, CSRP3, CST3, CTH, CTNNBIP1, CTNND1, CTSF, CTSH, CTSS, CTTNBP2, CTU1, CTXN1, CUTC, CWF19L2, CX3CL1, CXCL1, CXCL10, CXCL11, CXCL14, CXCL2, CXCL3, CXCL8, CXCR4, CXorf38, CYB561, CYB5R1, CYFIP2, CYP2J2, CYP2S1, CYP2U1, CYS1, CYTL1, DAAM2, DACT1, DAPK1, DAPK2, DBH, DCAF12L2, DCAF8L2, DCBLD2, DCHS1, DCXR, DDIT3, DDX60, DENND2A, DENND2C, DENND4C, DEPTOR, DES, DET1, DEXI, DHCR24, DHCR7, DHFR2, DHPS, DHRS2, DHRS9, DHX58, DIABLO, DIPK1B, DIRAS1, DIRAS3, DLG4, DLGAP5, DLL3, DLX2, DLX5, DLX6, DMBT1, DMD, DNAH11, DNAH17, DNAH5, DNAH6, DNAJB4, DNAJC15, DNAJC22, DNER, DNM3, DNPH1, DNTTIP2, DOCK10, DOCK11, DOCK4, DPF3, DPM3, DPP4, DRAM2, DRC11, DRC2, DRC3, DRD1, DSC2, DSC3, DSP, DST, DTNA, DTWD2, DUSP10, DVL1, DYNAP, DYNLT2B, DYRK1A, E2F5, EBF4, EBI3, ECHDC2, ECI1, EDARADD, EDEM3, EDN2, EEA1, EEF1A2, EEPD1, EFEMP2, EFL1, EFNA4, EFNA5, EFNB2, EFNB3, EGLN1, EGLN2, EGR1, EIF1AD, EIF3C, EIF4A2, ELAPOR1, ELFN1, ELL2, ELOVL4, ELOVL6, EMB, EMC2, EMILIN2, EML2, ENDOG, ENKD1, ENOSF1, ENPP2, ENPP5, EPB41L1, EPHA6, EPHB2, EPHB3, EPHX4, EPRS1, EPSTI1, ERAP2, ERBB3, ERFE, ESYT3, ETNK2, EVI2B, EXOC3L1, EXOG, EXPH5, F11R, F2R, F2RL1, F2RL2, F8A3, FA2H, FAAH, FABP3, FADD, FAM110B, FAM120C, FAM124A, FAM133A, FAM13B, FAM149A, FAM228B, FAM24B, FAM25G, FAS, FAT3, FAXC, FBLN1, FBN2, FBXL14, FBXL15, FBXL5, FBXO24, FDPS, FERMT1, FERMT3, FGF12, FGF18, FGF2, FGF22, FHIT, FIBCD1, FIBIN, FKBP11, FKBP1B, FLVCR2, FMO3, FMO5, FN1, FN3K, FNDC10, FNDC3A, FOXA1, FOXA3, FOXD1, FOXD2, FOXF2, FOXJ2, FOXL2NB, FOXN3, FOXRED2, FOXS1, FREM2, FRMD3, FRMD4B, FRMPD2, FRMPD3, FRMPD4, FRRS1, FRY, FRZB, FSBP, FSD1, FSHR, FSIP1, FST, FUOM, FXN, FXR1, FXYD6, FZD9, G0S2, GAA, GABARAP, GABRA3, GADD45A, GAL3ST3, GAL3ST4, GALNT13, GALNT3, GAMT, GAP43, GAREM1, GASK1B, GATA2, GATA5, GATA6, GATD1, GBGT1, GBP3, GBP4, GBP5, GCH1, GCKR, GCLM, GCNT1, GCSH, GDAP1, GDF11, GDF15, GEMIN7, GET1, GFOD1, GFPT2, GFRA1, GGPS1, GGT1, GGT5, GIMAP2, GIMAP6, GIPC2, GJA3, GJB2, GJB3, GLMP, GLT8D1, GLYATL1, GNG10, GNG2, GNL2, GOLGA7B, GOLGB1, GPBP1, GPC4, GPLD1, GPNMB, GPR137B, GPR4, GPRC5A, GPRC5C, GRB7, GREB1, GREM2, GREP1, GRIP1, GRK2, GSAP, GSTA2, GSTM1, GSTM2, GSTM3, GSTM4, GTF2I, GTF2IRD2B, GUCY1A2, GUCY1B1, GXYLT2, GYG2, GYS1, H1-0, H1-4, H2AJ, H2BC11, H2BC4, H2BC5, H3-5, HAND2, HAPLN3, HAS1, HAS2, HAS3, HAUS6, HBB, HBD, HCAR1, HCFC2, HCN4, HDHD2, HEATR5A, HELZ2, HEPH, HERC4, HERC5, HERC6, HES4, HES7, HEXA, HEXIM2, HEY1, HEY2, HIF1A, HINT3, HLCS, HLF, HLTF, HMG20B, HMGA2, HMGCS1, HMGN1, HMOX1, HMX3, HNF4G, HOMER1, HOMER2, HOMER3, HOXA1, HOXA11, HOXA7, HOXB13, HOXB5, HOXB6, HOXB9, HOXC10, HOXC13, HOXC5, HOXC6, HOXC8, HOXD10, HOXD3, HOXD4, HPD, HPDL, HPGD, HR, HRH2, HS3ST3A1, HS6ST2, HSBP1L1, HSD11B1, HSD17B1, HSPA2, HSPB3, HSPB7, HTRA1, HTRA3, HUNK, ICAM1, ICAM5, ID2, IDO1, IER5L, IFI44, IFI44L, IFI6, IFIH1, IFIT1, IFIT2, IFIT3, IFNB1, IFNL1, IFT74, IGF1R, IGFBP2, IGFBP4, IGFBP5, IGFBP6, IGFN1, IL12RB1, IL13RA2, IL15RA, IL1R1, IL1RAPL1, IL20RA, IL21R, IL22RA1, IL2RG, IL31RA, IL4I1, IL6, IL7, IL7R, ILK, INAFM1, INHBA, INHBB, INKA2, INPP5J, INSC, INSIG1, IP6K3, IQCH, IQGAP2, IRF1, IRGQ, ISG15, ISG20, ITGA11, ITGA2, ITGA6, ITGBL1, ITPKA, ITPR1, JAG2, JAKMIP2, JAKMIP3, JAM3, JCAD, JMJD8, JUNB, JUND, KATNAL2, KCNA7, KCNE1, KCNH1, KCNK13, KCNK2, KCNK6, KCNS3, KCTD16, KCTD4, KCTD7, KCTD8, KDM5B, KDM7A, KIAA0040, KIAA1549, KIAA1614, KIAA1755, KIF17, KIF21B, KIF6, KIF7, KIT, KLF11, KLF15, KLF17, KLF4, KLF5, KLHDC7B, KLHDC8B, KLHL4, KNL1, KNTC1, KRABD3, KREMEN1, KRT10, KRT14, KRT18, KRT80, KRTCAP2, KRTCAP3, KSR1, KYNU, L3MBTL1, LAG3, LAMA1, LAMA2, LAMA4, LAMA5, LANCL2, LANCL3, LAPTM5, LARGE1, LBH, LBHD1, LCA5, LCORL, LDB2, LDHB, LEPR, LFNG, LGALS1, LGALS2, LHFPL5, LHX4, LIMD2, LIN37, LIPC, LITAF, LMO7, LMOD1, LMTK1, LONRF1, LONRF2, LONRF3, LRCH2, LRFN1, LRFN4, LRFN5, LRP1, LRP11, LRP2BP, LRP4, LRRC15, LRRC3, LRRC40, LRRC61, LRRC8E, LRRIQ3, LRRN1, LRRN4, LSR, LTBP3, LTBP4, LURAP1L, LY75, LYNX1, LYPD1, LZTS1, MACROD1, MAD2L2, MAEA, MAGEA1, MAGEA10, MAGEA12, MAGEA2B, MAGEA3, MAGEA6, MAGEB2, MAGEC2, MAGED1, MAGEE1, MAGEF1, MAML3, MAOA, MAOB, MAP2K6, MAP3K5, MAP6, MAP6D1, MAPK11, MAPK6, MARCKSL1, MARCO, MC1R, MCC, MCOLN2, MCOLN3, MDGA1, MDGA2, MDH1B, ME3, MED12L, MEF2C, MEIS1, MEIS3, MELTF, MESP1, MESP2, MEST, METTL27, MFAP3L, MFAP4, MFAP5, MFSD2B, MGARP, MGP, MID2, MIF4GD, MKNK2, MKX, MLLT11, MLLT3, MLPH, MMAA, MME, MMP19, MMP2, MMP21, MMP24, MMP3, MOB3B, MOCS1, MOK, MOSPD2, MOXD1, MPP2, MPP7, MPZL1, MPZL2, MPZL3, MR1, MRAP2, MRAS, MREG, MRPL12, MRPL41, MRPS24, MS4A4A, MSI2, MSLN, MST1R, MTFP1, MTMR8, MTREX, MTUS1, MXD3, MXRA5, MYADM, MYBPH, MYCL, MYCT1, MYDGF, MYH10, MYLIP, MYLK2, MYO15B, MYO16, MYO18A, MYO1D, MYO9A, MZT1, MZT2A, MZT2B, NACA2, NAMPT, NAP1L3, NAPA, NAT14, NBPF20, NBPF3, NCALD, NCAPH, NCDN, NCF2, NCKAP5L, NCOA7, NDNF, NDRG2, NDRG4, NDST1, NDST3, NDUFAF8, NDUFB8, NECAB1, NEK2, NELL2, NEURL3, NFASC, NFATC1, NFE2, NFE2L3, NFKBIZ, NGLY1, NICOL1, NINL, NIPAL1, NIPSNAP3B, NKX2-3, NKX6-1, NLRC4, NMB, NMD3, NME5, NME7, NMNAT2, NMRK1, NNAT, NOG, NOS1AP, NOTCH2NLC, NOTCH3, NOVA1, NPAT, NPFFR2, NPIPB4, NPPB, NPR1, NPR2, NPTXR, NR1H3, NR2F2, NR2F6, NRN1, NRTN, NRXN2, NT5E, NT5M, NTM, NTN4, NTNG2, NTRK3, NUAK1, NUCB2, NUDT12, NUDT19, NUDT3, NUDT8, NUP107, NUP210, NXF3, NXNL2, NXPH2, NXPH3, OARD1, OAS1, OAS2, OASL, OBSCN, ODF2L, OGFOD2, OLFM2, OLFML2A, OLFML2B, OLFML3, OR2T33, OR2T8, OSGIN2, OSR1, OTOGL, P2RX7, P2RY1, P2RY2, P2RY8, P3H4, P4HA3, PABPC3, PABPN1, PAK3, PALM, PALMD, PAMR1, PAPPA2, PAPSS2, PARD6G, PARM1, PARP14, PAX3, PAX7, PAX9, PBX1, PBXIP1, PCBP1, PCCA, PCDH1, PCDH10, PCDH15, PCDH7, PCDH9, PCDHAC2, PCDHB12, PCDHB13, PCDHB14, PCDHGA1, PCDHGA10, PCDHGA4, PCDHGA6, PCDHGB2, PCDHGC3, PCLO, PCM1, PCOLCE, PCYT1B, PDCD1LG2, PDCD4, PDCD6, PDE10A, PDE1A, PDE2A, PDE4D, PDF, PDGFA, PDGFD, PDGFRA, PDGFRL, PDIK1L, PDK3, PDK4, PDLIM3, PDXP, PDZRN3, PEA15, PER2, PET100, PGAM1, PGM3, PHF7, PHKG1, PHLDB2, PI15, PI16, PI3, PICK1, PID1, PIGBOS1, PIGM, PIGZ, PIM1, PITX1, PITX2, PJA2, PKDCC, PKIA, PKP3, PLAAT2, PLAAT4, PLAC8, PLAG1, PLCL1, PLCXD3, PLEK2, PLEKHA7, PLEKHG2, PLEKHG6, PLEKHH2, PLIN1, PLK4, PLOD2, PLPP3, PLPP7, PLPPR4, PLSCR4, PLTP, PLXDC2, PLXNA4, PMAIP1, PMM2, PMS1, PNMA8A, PNPLA8, POGK, POGZ, POLK, POLR1A, POLR1G, POLR1H, POMT1, POT1, POU6F1, PPARGC1A, PPFIA4, PPFIBP2, PPM1L, PPP1R14B, PPP1R1C, PPP1R35, PPP1R3F, PPP2R2B, PRAG1, PRDM11, PRDM16, PRDM8, PRICKLE1, PRICKLE2, PRKCA, PRLR, PROM1, PRPF3, PRR15, PRR19, PRR7, PRRT4, PRRX1, PRSS12, PRSS35, PRXL2A, PSD2, PSG1, PSG4, PSG5, PSMG1, PSTPIP2, PTCH1, PTGER3, PTGFR, PTGIR, PTGIS, PTGS1, PTMA, PTN, PTPN22, PTPRS, PTX3, PUM3, PUS10, PXDNL, PYCARD, PYGL, PYGO2, PYROXD1, QNG1, QRFPR, QRICH2, RAB11FIP4, RAB17, RAB36, RAB3A, RAB3B, RAB3D, RAB40B, RAB42, RAB6B, RAB7B, RABAC1, RABGAP1L, RAD9B, RADIL, RAET1L, RAG1, RALGAPA1, RAMP1, RAP1GAP2, RARB, RARRES2, RASA1, RASGRF1, RASL11A, RASSF10, RBKS, RBM14, RBM14-RBM4, RBPMS, RCAN2, RECQL, REEP1, REEP2, RESF1, REX1BD, RFPL1, RFTN2, RGPD6, RGS2, RGS20, RGS7, RHCE, RHEBL1, RIBC2, RIGI, RIMS1, RIOK2, RIPOR2, RIPPLY3, RND3, RNF128, RNF144B, RNF150, RNF157, RNF175, RNF19B, RNF24, ROBO1, ROBO3, ROMO1, ROPN1L, ROR2, RORA, RORC, RPL17, RPL26, RPL31, RPL36AL, RPP25, RPS21, RPS27, RPS28, RPS29, RPS6KA2, RPSA2, RRAD, RRAGD, RRAS, RRP12, RSAD2, RTEL1, RTL5, RTN1, RTN4RL2, RTP4, RUMY1, RUMY2, RUMY3, RUMY4, RXRG, RYR2, S100A14, S100A2, S1PR1, SAC3D1, SALL2, SAMD15, SAMD9, SAMD9L, SAMSN1, SAP30, SAT1, SAXO4, SBF2, SBSN, SCAMP1, SCAMP5, SCAPER, SCN3A, SCN4B, SCUBE3, SDCBP, SDF2L1, SDHC, SDSL, SELENOH, SELL, SEM1, SEMA3C, SEMA3E, SEMA3F, SEMA4D, SEMA6B, SEMA6D, SERHL2, SERPINA5, SESN3, SETD4, SETX, SF3A1, SF3B4, SFN, SFRP1, SFRP4, SFT2D2, SFXN2, SGCD, SGPP2, SH2B2, SH2D5, SH3BGR, SH3GL3, SH3KBP1, SH3PXD2A, SHC4, SHISA3, SHISAL1, SHROOM2, SIM1, SIRPA, SIRPB1, SKOR1, SLAMF7, SLAMF9, SLC13A4, SLC15A3, SLC16A10, SLC16A13, SLC16A2, SLC16A4, SLC16A6, SLC19A3, SLC1A3, SLC20A2, SLC22A3, SLC22A4, SLC23A2, SLC25A21, SLC25A27, SLC25A4, SLC26A1, SLC26A4, SLC27A2, SLC29A4, SLC2A10, SLC2A13, SLC2A5, SLC30A3, SLC31A2, SLC35A1, SLC35D2, SLC37A1, SLC39A1, SLC39A10, SLC45A3, SLC46A1, SLC4A2, SLC4A7, SLC51A, SLC6A17, SLC6A9, SLC8A1, SLCO2B1, SLCO3A1, SLFN5, SLITRK3, SLK, SLPI, SMAD6, SMIM43, SMO, SMOC2, SMOX, SMTNL1, SNAP25, SNAP91, SNAPC5, SNCA, SNN, SNORC, SNX22, SNX27, SNX32, SOCS1, SOD3, SORBS1, SORCS1, SOX15, SOX18, SOX4, SOX6, SP140, SP5, SPAG9, SPANXB1, SPANXC, SPANXD, SPDYE1, SPDYE5, SPESP1, SPG11, SPIN3, SPINT1, SPMIP4, SPN, SPNS3, SPOCD1, SPP1, SPRY3, SPTB, SPTBN2, SPTBN5, SQOR, SRP54, SRRM2, SRSF2, SRXN1, SSTR1, SSTR2, SSX1, ST18, ST3GAL2, ST3GAL5, ST6GALNAC3, ST6GALNAC5, ST8SIA2, ST8SIA4, STAG3, STAMBPL1, STAR, STAT5A, STC1, STC2, STEAP2, STK32B, STON1, STRADA, STX11, STX1B, SUGCT, SUPT6H, SUSD5, SV2A, SWT1, SYCE1L, SYNE1, SYNGR1, SYNPO, SYNPO2, SYPL2, SYT11, SYT14, SYT15, SYT16, SYTL5, TACR2, TAF10, TAFA2, TAFA3, TAGLN, TAOK3, TAS2R4, TBC1D23, TBC1D2B, TBC1D31, TBC1D3D, TBC1D8B, TBX20, TBX3, TCEA2, TCEAL3, TCF7L1, TCF7L2, TCN2, TCTA, TEC, TENM1, TENT5C, TESC, TEX261, TEX48, TFAP2A, TFAP2B, TFCP2L1, TFPI, TFPI2, TFRC, TGFBR3L, THAP9, THBS2, THSD7A, THSD7B, TIE1, TIMP3, TLCD3B, TLE2, TLE6, TLL1, TLNRD1, TLR2, TLX2, TM7SF2, TMEM121B, TMEM130, TMEM131L, TMEM150C, TMEM151A, TMEM163, TMEM169, TMEM178A, TMEM178B, TMEM179B, TMEM187, TMEM200A, TMEM225B, TMEM238, TMEM25, TMEM255A, TMEM258, TMEM26, TMEM267, TMEM38A, TMEM40, TMEM54, TMEM8B, TMEM97, TMEM98, TMPPE, TMPRSS15, TMPRSS9, TMSB15A, TMTC2, TNFAIP2, TNFAIP3, TNFRSF11B, TNFRSF19, TNFRSF1B, TNFRSF9, TNFSF10, TNFSF12, TNFSF4, TNRC6B, TNS1, TNS3, TOM1L1, TOMM40L, TOP3B, TOX, TOX2, TP53, TPCN1, TPD52L1, TPGS1, TPM1, TPPP, TRABD2B, TRADD, TRAF1, TRAM1L1, TRHDE, TRIB3, TRIM29, TRIM36, TRIML2, TRMT10B, TRPC3, TRPM2, TSLIG3B, TSLP, TSPAN1, TSPAN10, TSPAN13, TSPAN18, TSPAN33, TSPYL4, TSR3, TTC32, TTC39B, TTK, TTN, TTYH2, TUBA3D, TUBB3, TUBB4A, TUBD1, TUT7, TVP23B, TWIST1, TXNDC5, TXNIP, TYRP1, UAP1, UBA3, UBALD2, UBAP2L, UBE2S, UBE2V1, UBL5, UCN, UCN2, UFL1, UGT2B4, UNC13A, UNG, URB1, USHBP1, USP15, USP18, USP43, USP47, VAMP5, VASH1, VCAM1, VEPH1, VGF, VGLL3, VKORC1, VPS37D, VPS50, VRK2, VSIG2, VSNL1, VTN, VWA1, VWF, WASF3, WDHD1, WDR13, WDR73, WDR77, WFDC3, WFIKKN1, WIPF3, WLS, WNK4, WNT5A, WNT7B, XAF1, XKR5, XKR8, YDJC, YIF1B, YLPM1, YOD1, YPEL1, ZBTB20, ZBTB41, ZC3H4, ZC3H6, ZC3HAV1, ZCWPW1, ZEB1, ZFP28, ZFPM1, ZFYVE28, ZMAT1, ZMYND10, ZNF114, ZNF124, ZNF132, ZNF134, ZNF141, ZNF146, ZNF181, ZNF184, ZNF185, ZNF221, ZNF234, ZNF239, ZNF257, ZNF277, ZNF28, ZNF345, ZNF347, ZNF354A, ZNF358, ZNF362, ZNF385D, ZNF395, ZNF423, ZNF425, ZNF428, ZNF449, ZNF512B, ZNF514, ZNF525, ZNF550, ZNF572, ZNF600, ZNF615, ZNF618, ZNF624, ZNF629, ZNF641, ZNF649, ZNF665, ZNF677, ZNF684, ZNF69, ZNF697, ZNF704, ZNF730, ZNF747, ZNF766, ZNF775, ZNF785, ZNF787, ZNF789, ZNF790, ZNF813, ZNF816, ZNF821, ZNF823, ZNF827, ZNF83, ZNF845, ZNF880, ZNF888, ZNRF2, ZP3, ZRANB3
Column: 41420_2025_2719_MOESM3_ESM.xlsx-5012_FDR_0_05_log2FC_1-Ensembl_ID

Genes (1933): A4GALT, AADAC, AARSD1, AASDH, ABCA7, ABCA8, ABCC2, ABI3BP, ABRACL, ABTB3, ACBD3, ACE, ACER2, ACOT11, ACSL3, ACSM3, ACSM5, ACSS2, ACSS3, ACTA2, ACTB, ACTG1, ACTN2, ADAM10, ADAM19, ADAM21, ADAM22, ADAM23, ADAM8, ADAMTS5, ADAMTS6, ADAMTSL4, ADAP1, ADCY2, ADCYAP1, ADGRG6, ADGRL3, ADRA1D, ADRA2C, ADSS1, AFF2, AFF3, AGAP2, AGMAT, AGT, AGTPBP1, AIF1L, AK7, AK9, AKAP12, AKAP3, AKAP5, AKR1B10, AKR1B15, AKR1C1, AKR1C3, ALDH1A1, ALDH1A3, ALDH1B1, ALDH1L1, ALDH5A1, ALDOA, ALKBH7, ALPL, ALPP, AMDHD1, AMIGO2, AMZ1, ANAPC11, ANAPC15, ANG, ANKRA2, ANKRD12, ANKRD13B, ANKRD2, ANKRD24, ANKRD28, ANKRD34A, ANKRD6, ANKRD61, ANO7, ANO8, ANTKMT, ANTXR2, ANXA1, AP3B2, APBB1, APOL3, APOL6, AQP3, AREG, ARHGAP12, ARHGAP26, ARHGAP28, ARHGAP29, ARHGAP6, ARHGEF25, ARHGEF6, ARID3A, ARID4A, ARL9, ARMCX2, ARNT2, ARPC1B, ARPC4, ARRDC3, ARRDC4, ARSI, ARSL, ASAH2, ASAH2B, ASB16, ASIC3, ASPH, ASPHD1, ASS1, ATF3, ATF5, ATL1, ATM, ATOH8, ATP10A, ATP11C, ATP2A1, ATP2B1, ATP5ME, ATP5PO, ATP6V0A4, ATP6V0C, ATP6V0E2, ATP8A1, ATP8B2, AUNIP, AUTS2, AXIN2, AZIN2, B3GALT5, B4GALNT3, B4GALNT4, BACH1, BATF3, BAZ2B, BBC3, BBS12, BBS5, BCAN, BCHE, BCL11A, BCL2L11, BCL3, BEAN1, BEND3, BEND4, BEST1, BEST3, BEX4, BGN, BICDL1, BIRC3, BLOC1S1, BMP4, BMPR1B, BRD10, BRD3OS, BRI3, BRINP1, BST2, BTAF1, BTBD19, BTG1, BTN3A1, BTN3A2, C10orf143, C10orf90, C11orf86, C11orf91, C12orf57, C15orf61, C1QL1, C1QTNF1, C1orf198, C1orf216, C1orf226, C1orf56, C21orf58, C2orf72, C2orf78, C3, C4BPB, C5AR1, C7, C7orf57, C8orf82, C9orf72, CA8, CAB39L, CACHD1, CACNB2, CACNB4, CADM1, CADPS2, CALCOCO1, CALD1, CALML4, CAMK1G, CAMK2A, CAMK2N1, CAMK2N2, CAPG, CAPN5, CARD16, CARD19, CARD9, CARNS1, CASP1, CASP2, CASP6, CBARP, CBR3, CBX6, CC2D2A, CCBE1, CCDC102B, CCDC110, CCDC146, CCDC181, CCDC191, CCDC28A, CCDC3, CCDC61, CCDC69, CCDC77, CCDC86, CCDC88C, CCDC89, CCDC9B, CCNA1, CCND1, CCND2, CCNG2, CCNJL, CCNK, CD160, CD163L1, CD24, CD34, CD74, CDC42BPG, CDC42SE1, CDH1, CDH11, CDH20, CDH26, CDH5, CDH6, CDHR2, CDK1, CDK15, CDK17, CDK20, CDKL5, CDKN1A, CDKN2D, CDO1, CDYL2, CEACAM1, CEBPB, CEBPD, CELF2, CELSR1, CELSR2, CEMIP, CEMIP2, CENATAC, CEND1, CENPC, CEP128, CEP350, CEP70, CERCAM, CES3, CFAP157, CFAP251, CFAP53, CFAP54, CFAP57, CFAP69, CFH, CFI, CFLAR, CFTR, CGB5, CGB8, CGN, CGREF1, CH25H, CHAF1B, CHAMP1, CHD1L, CHEK2, CHI3L1, CHMP6, CHPF, CHRDL1, CHRM3, CHST1, CHST10, CHST2, CHSY3, CIAO2B, CIMAP1B, CIRBP, CIRSR, CISH, CKAP2, CKAP2L, CKB, CKMT2, CLCN4, CLCNKB, CLDN1, CLDN14, CLDN2, CLEC3B, CLIC2, CLIP1, CLIP2, CLIP3, CLIP4, CLMB, CLN6, CLTRN, CMKLR1, CNIH3, CNN1, CNN2, CNTN5, COG6, COL17A1, COL18A1, COL27A1, COL3A1, COL4A1, COL4A5, COL4A6, COL6A6, COLEC10, COLEC12, COMMD3, CORO2A, CORO2B, COTL1, COX6B2, CPA2, CPA3, CPA6, CPAP, CPD, CPVL, CPXCR1, CPZ, CRB1, CREB3L3, CREBRF, CRISPLD2, CRLF2, CRLS1, CRYAB, CRYBG1, CRYM, CSAG1, CSAG2, CSAG3, CSF2RB, CSKMT, CSNK2A3, CSPG5, CSRNP1, CST3, CTNNBIP1, CTNND1, CTSF, CTSH, CTSS, CTTNBP2, CTU1, CTXN1, CUTC, CWF19L2, CX3CL1, CXCL1, CXCL10, CXCL11, CXCL14, CXCL2, CXCL3, CXCL8, CXCR4, CXorf38, CYB561, CYP2J2, CYP2S1, CYP39A1, CYP51A1, CYRIA, CYS1, CYTL1, DAAM1, DAAM2, DACH1, DACT1, DALRD3, DAPK1, DAPK2, DBH, DBN1, DCAF8L2, DCBLD2, DDIT3, DDX60, DEDD, DENND2A, DENND4C, DEPTOR, DEXI, DHFR2, DHPS, DHRS2, DHRS9, DHX34, DHX37, DHX58, DIABLO, DIO2, DIPK1B, DIRAS1, DIRAS3, DLG4, DLGAP5, DLL3, DLX3, DLX5, DLX6, DMBT1, DMD, DMRT1, DNAH11, DNAH17, DNAH6, DNAJB4, DNAJB9, DNAJC11, DNAJC15, DNER, DNM3, DNPH1, DOCK10, DOCK11, DOCK4, DOK3, DOK7, DPF3, DPM3, DPP4, DPY19L2, DPYSL4, DRAM2, DRC11, DRC2, DRC3, DRD1, DSC3, DSP, DST, DTD2, DTNA, DTWD2, DUOX2, DUSP7, DYNLT2B, DYRK1A, EBF4, EBI3, ECHDC2, ECI1, EDARADD, EDN1, EDN2, EEA1, EEPD1, EFHD1, EFL1, EFNA4, EFNB2, EFNB3, EGLN1, EGLN2, EGR1, EID2B, EIF1AD, EIF4A2, ELAPOR1, ELFN1, ELOA, ELOVL4, ELOVL6, EMB, EMC2, EMILIN2, EML2, ENAM, ENDOG, ENKD1, ENPP2, ENPP5, ENTPD7, EPB41L1, EPHA6, EPHB1, EPHB2, EPHX4, EPRS1, EPSTI1, ERAP2, ERBB3, ERFE, ERLN, ESCO1, ESYT3, ETNK2, EVI2B, EXD3, EXOC3L1, EXOG, EXPH5, F11R, F2R, F2RL1, F2RL2, F8A3, FA2H, FAAH, FABP3, FADS3, FAM110B, FAM120C, FAM133A, FAM13B, FAM13C, FAM149A, FAM167A, FAM222A, FAM228B, FAM25G, FAT3, FAXC, FBLN1, FBLN7, FBN2, FBXL14, FBXL15, FBXL5, FBXO10, FBXO24, FBXO32, FERMT1, FGD6, FGF12, FGF18, FGF22, FGF5, FHIT, FIBCD1, FIBIN, FKBP11, FKBP1B, FLVCR2, FMN2, FMNL3, FMO3, FMO5, FN1, FN3K, FNDC3A, FNDC5, FOXA1, FOXA3, FOXD2, FOXF2, FOXJ2, FOXL1, FOXL2NB, FOXS1, FPGT-TNNI3K, FPR3, FREM2, FRMD3, FRMD4B, FRMPD2, FRMPD3, FRMPD4, FRRS1, FRY, FRZB, FSBP, FSCN1, FSHR, FST, FUOM, FUS, FXN, FXYD6, FZD9, G0S2, GAA, GABARAP, GABRA3, GABRR2, GADD45A, GAL3ST3, GAL3ST4, GALNT13, GALNT3, GALNT4, GAMT, GAP43, GAREM1, GASK1B, GATA2, GATA5, GATA6, GATD1, GBGT1, GBP3, GBP4, GBP5, GBX2, GCC2, GCH1, GCKR, GCNA, GCNT1, GCSH, GDAP1, GDF15, GDNF, GEMIN7, GET1, GFPT2, GFRA1, GGPS1, GGT1, GGT5, GIMAP2, GINS3, GIPC2, GJA3, GJB2, GLCCI1, GLMP, GLP2R, GLRX, GLT8D1, GNG11, GNG2, GNL2, GOLGA5, GOLGA7B, GOLGB1, GPBP1, GPC1, GPC4, GPC6, GPLD1, GPNMB, GPR137B, GPR17, GPR173, GPR3, GPR75, GPRC5C, GPSM2, GRB7, GREP1, GRIN3A, GRIP1, GRWD1, GSAP, GSTA2, GSTM1, GSTM2, GSTM3, GSTM4, GTF2I, GTF2IRD2B, GUCY1A2, GUCY1B1, GYG2, GYS1, H1-10, H1-2, H1-4, H2AC20, H2AC6, H2BC11, H2BC4, H2BC5, H3-5, HACE1, HAGHL, HAND2, HAPLN3, HAS1, HAS2, HAS3, HAUS6, HBB, HCAR1, HCFC1, HCFC2, HCN4, HDHD2, HEATR4, HEATR5A, HELZ2, HEPH, HERC4, HERC5, HERC6, HES4, HES7, HEXIM1, HEY1, HEY2, HIF1A, HINT2, HINT3, HIP1R, HIVEP3, HLF, HLTF, HMG20B, HMGA2, HMGCR, HMGCS1, HMGN1, HMGN2, HMX3, HNF4G, HOMER1, HOMER2, HOMER3, HOXA1, HOXA7, HOXB5, HOXB6, HOXB8, HOXB9, HOXC10, HOXC13, HOXC5, HOXC6, HOXC8, HOXD4, HPD, HPDL, HPGD, HR, HRH2, HS3ST3A1, HSD11B1, HSD17B1, HSPA2, HSPA6, HSPA8, HSPB7, HTRA1, HUNK, ICAM1, ICAM5, ID2, ID4, IDI1, IDO1, IER5L, IFI16, IFI44, IFI44L, IFI6, IFIH1, IFIT1, IFIT2, IFIT3, IFITM1, IFNB1, IFNL1, IFT70A, IFT74, IGDCC4, IGF1R, IGFBP2, IGFBP4, IGFBP5, IGFBP6, IGFL2, IGFN1, IL11, IL12RB1, IL13RA2, IL17D, IL1A, IL1R1, IL1RAPL1, IL21R, IL22RA1, IL2RG, IL4I1, IL6, IL7, IL7R, ILK, INAFM1, INCA1, INHBA, INPP5A, INSC, INSIG1, INTS10, IP6K3, IQCH, IRF1, IRGQ, IRS1, ISG15, ISG20, ISG20L2, ISYNA1, ITGA11, ITGA2, ITGA6, ITGBL1, ITPKA, ITPR2, JAM3, JMJD1C, JMJD8, JPT2, JRK, JRKL, JUNB, JUND, KATNAL2, KCNA7, KCNE1, KCNH1, KCNK13, KCNK2, KCNK6, KCNS3, KCNT2, KCTD7, KCTD8, KDM7A, KHSRP, KIAA0040, KIAA1614, KIAA1755, KIF17, KIF21B, KIF6, KIF7, KIZ, KLF11, KLF14, KLF17, KLF4, KLF5, KLF9, KLHDC1, KLHDC7B, KLHDC8B, KLHL24, KLHL3, KLHL38, KLHL4, KNTC1, KREMEN1, KRT10, KRT14, KRT18, KRT80, KRTCAP2, KRTCAP3, KSR1, KYNU, L3MBTL1, L3MBTL4, LAG3, LAMA1, LAMA2, LAMA4, LAMA5, LANCL1, LANCL2, LANCL3, LAPTM5, LARGE1, LBH, LCA5, LCMT2, LCORL, LDB2, LDB3, LDHB, LDHD, LDLR, LDLRAD2, LEPR, LGALS1, LGALS2, LHFPL5, LHX4, LIMK2, LIN37, LIN7A, LIPC, LMAN1, LMO7, LMOD1, LONRF1, LONRF3, LOXL4, LPAR4, LRFN4, LRFN5, LRP11, LRP2BP, LRP4, LRRC15, LRRC3, LRRC4, LRRC75B, LRRC8E, LRRIQ3, LRRN1, LRRN4, LSR, LTBP3, LTBP4, LURAP1L, LY75, LYNX1, LZTS1, M1AP, MACROD1, MAD1L1, MAD2L2, MAEA, MAGEA10, MAGEA12, MAGEA2, MAGEA3, MAGEA6, MAGEB2, MAGEC2, MAGEE1, MAGEF1, MAML3, MAN2A1, MAOA, MAOB, MAP2K6, MAP3K5, MAP6, MAPK11, MAPK6, MARCKSL1, MARCO, MARS2, MARVELD1, MBNL2, MCOLN3, MCRIP2, MDGA1, MDGA2, ME3, MED12L, MEF2C, MEIS3, MELTF, MESP1, MESP2, MEST, METTL26, METTL27, MFAP3L, MFAP4, MFSD2A, MFSD2B, MGARP, MGP, MIB2, MID2, MIF4GD, MIGA1, MIPOL1, MKNK2, MKX, MLLT11, MLLT3, MLPH, MMAA, MME, MMP19, MMP2, MMP21, MMP24, MMP3, MMUT, MN1, MOB3B, MOCS1, MOSPD2, MOV10L1, MPDZ, MPP2, MPP7, MPZL1, MPZL2, MPZL3, MR1, MRAP2, MRAS, MREG, MRPL41, MRPS24, MS4A4A, MSLN, MSMO1, MTFP1, MTM1, MTMR8, MTUS1, MUC1, MVD, MXD3, MXD4, MXI1, MXRA5, MYADM, MYBBP1A, MYDGF, MYLK2, MYO15B, MYO18A, MYO1H, MYO9A, MYOZ2, MZT2A, MZT2B, NAA80, NACA2, NALCN, NAP1L3, NAP1L5, NAT10, NAV1, NCALD, NCAPH, NCDN, NCF2, NCKAP5L, NCOA5, NCOA7, NDNF, NDST1, NDST3, NDUFAF8, NDUFB8, NEGR1, NELL2, NEURL3, NFASC, NFE2, NFE2L3, NFIC, NFKBIZ, NICOL1, NINL, NIPAL1, NKX6-1, NLRC3, NLRC4, NMB, NME7, NMI, NMNAT2, NMRK1, NNAT, NOG, NOP14, NOP56, NOS1AP, NOTCH3, NOVA1, NPFFR2, NPIPB12, NPIPB4, NPPB, NPR1, NPTXR, NPY4R, NR1H3, NR2F2, NR2F6, NRG3, NRN1, NRTN, NRXN2, NT5E, NT5M, NTM, NTN1, NTN4, NTN5, NTNG2, NTRK3, NUAK1, NUCB2, NUDT12, NUDT19, NUDT3, NUDT8, NUTM2G, NXF1, NXF3, NXNL2, NXPH2, NXPH3, OARD1, OAS1, OAS2, OASL, OLFML3, OR2T33, OR2T8, ORC1, ORC3, OSBPL6, OSGIN2, OSR1, OSR2, OTOGL, OTUD1, OVGP1, P2RX7, P2RY1, P2RY8, P3H2, P3H4, P4HA3, PABPC3, PABPN1, PAK3, PALM, PAMR1, PAN2, PAPPA, PAPPA2, PAPSS2, PAQR6, PARD6G, PARM1, PARP14, PARP9, PAX3, PAX7, PAX9, PBX1, PCCA, PCDH1, PCDH10, PCDH15, PCDH7, PCDH9, PCDHAC2, PCDHB12, PCDHB13, PCDHB14, PCDHB16, PCDHGA1, PCDHGA10, PCDHGA4, PCM1, PCMTD1, PCOLCE, PCOLCE2, PCYT1B, PDCD1LG2, PDCD4, PDCD6, PDE10A, PDE1A, PDE2A, PDE4D, PDF, PDGFD, PDGFRA, PDGFRL, PDIK1L, PDK4, PDLIM3, PDP1, PDRG1, PDXP, PDZRN3, PEA15, PEAR1, PECAM1, PER2, PEX5L, PFKFB3, PGAM1, PGM2L1, PGM3, PHF24, PHKA1, PHKG1, PHLDB1, PI15, PI16, PICK1, PID1, PIGBOS1, PIGM, PIGZ, PIK3C2A, PIK3IP1, PIKFYVE, PIM1, PINX1, PIP4P1, PITX2, PJA2, PKD1L2, PKDCC, PKIA, PLA2G6, PLAAT2, PLAAT4, PLAC8, PLAG1, PLAGL2, PLCB2, PLCD4, PLCG2, PLCXD3, PLD1, PLD3, PLEK2, PLEKHA7, PLEKHG2, PLEKHH2, PLLP, PLOD2, PLPP7, PLPPR4, PLSCR4, PLTP, PLXDC2, PLXNA4, PLXNC1, PMAIP1, PMEL, PMM2, PMS1, PNMA8A, PNPLA8, PODXL2, POGK, POLK, POLR1A, POLR1G, POM121C, POP1, POT1, POU6F1, PPARA, PPFIA4, PPFIBP2, PPIL6, PPM1K, PPP1R1C, PPP1R35, PPP1R3F, PPP2R2B, PRAG1, PRDM11, PRDM16, PRDM8, PRDM9, PRELP, PRICKLE1, PRKAR1B, PRKG2, PRLR, PROC, PROM1, PRPF3, PRR15, PRRT4, PRRX1, PRSS12, PRSS35, PRXL2A, PSD2, PSG1, PSMC3IP, PSMG1, PTGER3, PTGFR, PTGIR, PTGIS, PTGS1, PTMA, PTN, PTPN22, PTPN4, PTPRS, PTX3, PURB, PUS10, PXDNL, PYGO2, PYROXD1, QNG1, QRFPR, QRICH2, RAB11FIP4, RAB17, RAB27A, RAB33A, RAB36, RAB3B, RAB42, RAB6B, RAB6D, RABAC1, RABGAP1L, RADIL, RAET1L, RAG1, RALGAPA1, RAMAC, RAMP1, RARA, RARB, RARRES2, RASA1, RASD1, RASGRF1, RASL11A, RASSF10, RASSF4, RB1CC1, RBKS, RBM14, RBM14-RBM4, RBM3, RBPMS, RCAN2, RECQL, REEP1, RESF1, REV3L, REX1BD, RGS2, RGS7, RHBDL1, RHCE, RHEBL1, RHPN2, RIBC2, RIGI, RIMS1, RIPOR1, RIPOR2, RIPPLY3, RND3, RNF112, RNF122, RNF128, RNF144B, RNF150, RNF157, RNF175, RNF19B, RNF207, RNF24, ROBO3, ROMO1, ROPN1L, ROR2, RORA, RORC, RPL17, RPL26, RPL31, RPL36AL, RPP25, RPS21, RPS27, RPS28, RPS29, RPS6KA2, RPSA2, RRAD, RRAGD, RRAS, RRM2B, RRP12, RRS1, RSAD2, RSPH3, RTEL1, RTL5, RTN1, RTN4R, RTN4RL2, RTP4, RUMY2, RUMY4, RYR2, S100A14, S1PR1, SACK1G, SALL2, SAMD15, SAMD9, SAMD9L, SAMSN1, SAP30, SAT1, SAXO4, SBF2, SBSN, SCAMP1, SCAMP5, SCAPER, SCARF2, SCART1, SCG2, SCN1B, SCN3A, SCN4B, SCUBE3, SDCBP, SDF2L1, SDHC, SDSL, SELENOH, SELL, SEM1, SEMA3C, SEMA3E, SEMA3F, SEMA4B, SEMA6B, SERHL2, SERINC2, SERPINA5, SERPINB8, SESN3, SETD4, SF1, SF3A1, SF3B4, SFN, SFRP1, SFRP4, SFT2D2, SFXN2, SGCD, SGPP2, SH2B2, SH2D5, SH3BGR, SH3GL3, SH3KBP1, SH3YL1, SHC4, SHISAL1, SHROOM2, SIM1, SIRPA, SIRPB1, SKOR1, SLAMF7, SLC13A4, SLC15A3, SLC16A10, SLC16A12, SLC16A13, SLC16A2, SLC16A4, SLC16A6, SLC17A5, SLC19A3, SLC20A2, SLC22A3, SLC22A4, SLC23A2, SLC25A21, SLC25A27, SLC25A32, SLC25A4, SLC26A4, SLC27A2, SLC29A4, SLC2A10, SLC2A12, SLC2A13, SLC2A5, SLC30A3, SLC31A2, SLC33A2, SLC35D2, SLC35E3, SLC35G1, SLC36A1, SLC37A1, SLC38A2, SLC39A1, SLC45A3, SLC4A2, SLC4A5, SLC4A7, SLC4A8, SLC51A, SLC6A17, SLC6A9, SLC7A6, SLC8A1, SLC9A9, SLCO2B1, SLCO3A1, SLFN5, SLFNL1, SLITRK3, SLITRK4, SLPI, SMAD6, SMG5, SMIM14, SMIM43, SMO, SMOC2, SMOX, SMPX, SNAP25, SNAP91, SNAPC5, SNCA, SNN, SNORC, SNX22, SNX27, SNX32, SOCS1, SOD3, SORBS1, SORCS1, SOX15, SOX18, SOX4, SOX6, SP5, SPAG9, SPANXA1, SPANXB1, SPANXD, SPATA7, SPDEF, SPDYE1, SPESP1, SPG11, SPMIP1, SPMIP4, SPNS3, SPOCD1, SPON1, SPP1, SPRY1, SPTB, SPTBN2, SQOR, SRGAP3, SRRM1, SRSF2, SRXN1, SSC4D, SSTR1, SSUH2, SSX1, ST18, ST6GALNAC2, ST6GALNAC3, ST6GALNAC5, ST8SIA2, ST8SIA4, STAG3, STAMBPL1, STARD4, STAT5A, STC1, STC2, STEAP2, STK32B, STK40, STRADA, STX11, STX1B, SUGCT, SUPT5H, SUPT6H, SUSD5, SV2A, SWT1, SYCE1L, SYNE1, SYNGR1, SYNPO, SYNPO2, SYPL2, SYT1, SYT12, SYT14, SYT15, SYT16, SYTL5, TACR2, TAF10, TAFA2, TAGLN, TAGLN2, TAOK3, TAX1BP3, TBC1D23, TBC1D2B, TBC1D31, TBC1D3C, TBC1D3D, TBC1D8B, TBX15, TBX20, TBX3, TCEA2, TCEAL3, TCEANC, TCF7L1, TCF7L2, TCN2, TCOF1, TCTA, TEC, TENM1, TENT5C, TESC, TEX15, TEX261, TEX48, TFAP2A, TFAP2B, TFAP4, TFCP2L1, TFEC, TFPI, TFPI2, TGFBI, TGFBR3L, THAP9, THBS2, THEMIS2, THOC6, THSD7A, THSD7B, TIGD1, TIGD2, TIMP3, TLCD3B, TLE2, TLL1, TLR2, TLR4, TLX2, TMC3, TMCC3, TMEM100, TMEM121B, TMEM130, TMEM143, TMEM150C, TMEM151A, TMEM163, TMEM169, TMEM178A, TMEM178B, TMEM179B, TMEM185B, TMEM187, TMEM191B, TMEM200A, TMEM201, TMEM225B, TMEM229B, TMEM238, TMEM25, TMEM255A, TMEM258, TMEM26, TMEM267, TMEM40, TMEM53, TMEM54, TMEM8B, TMEM97, TMEM98, TMLHE, TMPRSS15, TMPRSS9, TMSB15A, TMTC1, TMTC2, TNFAIP2, TNFAIP3, TNFRSF8, TNFRSF9, TNFSF10, TNFSF12, TNFSF4, TNS1, TOM1L1, TOMM40L, TOMM5, TOP2A, TOX, TP53, TPGS1, TPM1, TRABD2B, TRADD, TRAF1, TRAM1L1, TRANK1, TRAPPC6A, TRAPPC9, TRHDE, TRIB3, TRIM22, TRIM23, TRIM29, TRIM36, TRIM66, TRIML2, TRIQK, TRMT61A, TRPM2, TSLIG3B, TSLP, TSPAN1, TSPAN10, TSPAN13, TSPAN18, TSPAN33, TSPYL4, TTBK2, TTC39B, TUBA3D, TUBB2B, TUBB3, TUBB4A, TUBD1, TUT7, TVP23B, TWIST1, TXK, TXNDC5, TXNIP, TYMP, TYRP1, U2AF1, UBALD2, UBAP2L, UBE2L6, UBE2S, UBE2V1, UBL5, UBTF, UCN, UCN2, UFL1, UHRF1, UHRF2, UNC13A, UNC5C, UNC5CL, UNG, URB1, URB2, USHBP1, USP15, USP18, USP2, USP43, USP47, USP53, USPL1, VAMP4, VAMP5, VCAM1, VEPH1, VGF, VGLL3, VKORC1, VPS13C, VPS37D, VPS50, VRK2, VSIG2, VSIR, VTN, VWA1, VWF, WASF3, WDR13, WDR4, WDR73, WDR77, WIPF3, WIPI1, WLS, WNK4, WNT5A, WNT7B, XAF1, XK, XKR3, XKR5, XRN1, XYLB, YDJC, YIF1B, YIPF2, YLPM1, YOD1, YPEL1, YPEL2, ZBTB41, ZC3H4, ZC3H6, ZC3HAV1, ZEB1, ZFHX4, ZFP28, ZFPM1, ZFYVE28, ZMAT1, ZMYND10, ZNF114, ZNF124, ZNF132, ZNF134, ZNF14, ZNF146, ZNF184, ZNF185, ZNF221, ZNF227, ZNF25, ZNF267, ZNF277, ZNF28, ZNF331, ZNF345, ZNF347, ZNF354A, ZNF358, ZNF362, ZNF385D, ZNF420, ZNF428, ZNF449, ZNF488, ZNF510, ZNF512B, ZNF525, ZNF568, ZNF570, ZNF571, ZNF585A, ZNF600, ZNF615, ZNF616, ZNF618, ZNF629, ZNF641, ZNF649, ZNF665, ZNF677, ZNF697, ZNF703, ZNF704, ZNF718, ZNF726, ZNF730, ZNF747, ZNF766, ZNF775, ZNF789, ZNF813, ZNF816, ZNF821, ZNF823, ZNF827, ZNF829, ZNF83, ZNF845, ZNF880, ZNF888, ZNRF2, ZP3, ZRANB3, ZUP1
Column: 41420_2025_2719_MOESM3_ESM.xlsx-5024_FDR_0_05_log2FC_1-Ensembl_ID

Paper: PMC12394633 (part 2 of 2)
